Paper: PMC12080998
Source: Rummagene, which extracts columns of genes from supplementary tables. Genes are given as human symbols even where the study used another organism, and not in the table's order.

Column: elife-98257-supp1.docx-2-Name
Genes (5): FOXF2, FOXP1, HIF1A, MYC, TWIST1
